Paper: PMC11484478
Gene lists read by software from the paper's tables and supplementary files (Rummagene). Names were converted to human gene symbols, whatever the organism studied; row order is not kept.

Column: JCMM-28-e70157-s001.docx-1-Candidate_target
Genes (20): NR2F2, TMEM65, SIRT1, VEGFA, PLA2G4A, ARLN, STAR, PTGIS, HPGDS, PTGER2, VAPB, EHHADH, HPGD, PTGER1, IL4, TNF, PTGS2, HIF1A, CXCL10, PTGDS
